Paper: PMC2818654
Gene lists read by software from the paper's tables and supplementary files (Rummagene). Names were converted to human gene symbols, whatever the organism studied; row order is not kept.

Column: v1.xml-Table_1-Gene_Symbol
Genes (21): WNT5B, FGF4, DLX5, HES5, FGFR3, TSHZ3, FZD8, HES6, TBX22, JAG1, GBX2, HOXB1, HOXA2, MEOX1, HOXA3, FGF3, FGF19, NDP, FZD10, HOXA1, NKX6-2
